Gene lists read by software from the paper's tables and supplementary files (Rummagene). Names were converted to human gene symbols, whatever the organism studied; row order is not kept.

Genes (30): ATG12, CDKN3, CFI, CLTC, COL4A2, CPB2, CYP2J2, DARS1, HAO1, LAMTOR2, MAPK12, MTHFD2, MX1, NR4A2, PDAP1, PFDN4, PON2, SAV1, SELENBP1, SERINC1, SLC2A2, STAT1, STEAP4, SYNCRIP, TF, TGOLN2, TLR5, TOMM40, UBE3D, USP21
Column: pcbi.1002126.s007.xlsx-sig_up_Lep_MB-Unnamed_3
Caption: with a small proportion (<3%) of the gene expression differences between sites (Table S1, **Table S4**)  Omic data altered with Lepeophtheirus infection. Genes and metabolites altered with Lepeophtheirus infection in Morecambe Bay fish (T-test FDR<0.05). Best viewed in MS-Excel.(XLSX)  Click here for additional data file

Genes (346): ABHD12, ABHD6, ACAT1, ACMSD, ADH5, AGT, AKR1A1, AKR1B10, ALDH9A1, AMY1C, ANXA11, ANXA2, APOA4, APOB, APOF, APOH, AQP1, ARF5, ARG1, ARG2, ARRDC3, ASTL, ATAD1, ATG12, ATG16L2, ATP5F1E, ATP5IF1, ATP5MC2, ATP5MG, ATP5MK, ATP6V1A, BCL3, BHMT, BLVRA, BTD, BTF3, BTF3L4, BTNL2, BUB3, BYSL, C7orf57, CACYBP, CALCOCO2, CALM3, CALR, CASP3, CAT, CBS, CCDC86, CCL14, CCNG1, CCT4, CCT5, CCT7, CD74, CDA, CDKN3, CEBPE, CELA1, CELA2A, CES2, CETP, CFB, CFH, CFL2, CHCHD3, CHD1, CKB, CMBL, CNDP2, COL12A1, COPB1, COPE, COX4I1, COX7B, CP, CPA1, CPA2, CPB1, CPN1, CS, CTRB2, CTRL, CTSL, CTSS, CTSV, CXCL8, CYCS, CYP1A1, CYP2J2, CYP7B1, DAZAP2, DDA1, DDOST, DDX17, DDX6, DENR, DERL2, DHRS4, DHTKD1, DHX32, DIABLO, DNAJC5, DRG1, EFHD2, EGR1, EIF3B, EIF3M, EIF4A2, EIF4E3, EIF4EBP1, EIF4EBP2, EIF4EBP3, EIF4G2, EMC3, ETV6, F10, F2, F5, FAH, FAM13A, FBL, FKBP11, FKBP2, FKBP3, FOS, FTCD, FTH1, G6PD, GABARAPL2, GADD45A, GALM, GCK, GGCX, GIMAP4, GLA, GLDC, GOLT1A, GPBP1L1, GPX4, GSTO1, GSTT2, GSTZ1, HADHB, HAL, HAMP, HAO1, HARS1, HBE1, HBZ, HDAC1, HEXB, HIGD1A, HNMT, HP, HPRT1, HSD17B12, HSP90B1, HSPA4, HSPA5, HSPA8, HSPBP1, HYOU1, IDH2, IFI27L2, IGF1, IL4I1, INTS3, IP6K2, IPO9, IQGAP1, ITIH3, KIAA0232, KRAS, LBR, LDHA, LEAP2, LECT2, LMAN1, LMAN2, LMBRD2, LMNB1, LRG1, LSM5, LSM7, LY6D, MDH2, MED10, MED20, MGST1, MGST3, MIOX, MKNK2, MPP1, MR1, MRPL52, MT-ND3, MTX2, MX1, NARS1, NCAN, NEFH, NIPBL, NIPSNAP3A, NMRK2, NOC2L, NPDC1, NPM1, NPTX1, NR1D1, OSTC, OTUB1, PABPC1, PDAP1, PDCD4, PDCD6, PDIA4, PES1, PGAM1, PGD, PHB1, PHB2, PKP3, PLA2G1B, POLR1F, PPA2, PPAT, PPIE, PPIF, PPP1R12B, PPP1R3C, PRDX1, PRF1, PRG4, PRMT1, PRPF31, PRSS1, PRSS2, PSMA1, PSMA6, PSMA7, PSMB1, PSMB5, PSMC5, PSMD2, PSMD3, PSMD6, PTGDS, PTGES3, PTS, PZP, RAB32, RAN, RAP1GAP2, RBP2, RDH16, RNPS1, RPL10, RPL10A, RPL13, RPL13A, RPL21, RPL24, RPLP0, RPS23, RPS27, RPS3, RRAGA, RTCA, RTN1, SARAF, SAT1, SDC2, SDHB, SEC11A, SEC22B, SELENBP1, SELENOM, SELENOS, SEPHS2, SERP1, SH3BGRL, SHBG, SHMT1, SLC1A4, SLC1A6, SLC25A20, SLC25A22, SLC25A3, SLC39A9, SLC6A8, SLCO1C1, SNRNP27, SNRPB, SNRPE, SNU13, SNX12, SOD2, SPCS3, SREK1IP1, SRSF11, SRSF3, STEAP4, SYNCRIP, TARDBP, TBL2, TCN1, TCN2, TCP1, TDO2, TFG, TGM2, TIMM13, TIMM23, TKT, TM4SF1, TM4SF5, TMED10, TMSB4X, TOB1, TP53INP2, TPI1, TRAPPC10, TSPAN3, TSPO, TTR, TUBA1A, TUBA4A, TUBB4B, TXN, TXNDC9, TXNL1, UBC, UBE2L3, UBE2V2, UCHL5, UFL1, UGT1A1, UPP2, VDAC2, VKORC1L1, VMO1, ZNF234, ZNF706, ZP3, ZW10
Column: pcbi.1002126.s004.xlsx-1-Way_ANOVA_genes_and_met-Unnamed_3
Caption: sites (the results obtained are shown in detail in Table 1 and Text S1, **Tables S1**)  Gene expression and metabolic changes. Identifiable transcripts and metabolites that were significantly different between sampling sites (ANOVA FDR<0.05). Best viewed in MS-Excel.(XLSX)  Click here for additional data file

Genes (50): ARRDC3, ASTL, ATP5IF1, BLVRA, CALCOCO2, CCL14, CCNG1, CD74, CEBPE, CELA1, CFL2, COX7B, CP, CTSS, CYP1A1, CYP2J2, CYP7B1, DAZAP2, DDA1, DDX17, EGR1, EIF4A2, EIF4EBP3, F2, F5, GIMAP4, GLA, GPBP1L1, HBZ, IGF1, LBR, LY6D, MGST1, MPP1, NMRK2, NPDC1, NPTX1, RDH16, RPS27, RRAGA, SELENBP1, SLC1A6, SLC6A8, SREK1IP1, TARDBP, TDO2, TP53INP2, TSPAN3, UBC, UPP2
Column: pcbi.1002126.s005.xlsx-Sheet1-Unnamed_3
Caption: obtained are shown in detail in Table 1 and Text S1, Tables S1 and **S2**  Correlations of omic data with other variables. Correlations between gene and metabolite expression and chemistry data; comparisons of gene and metabolite expression with presence or absence of liver pathologies; comparisons of gene and metabolite expression with metallothionein quartile. Best viewed in MS-Excel.(XLSX)  Click here for additional data file

Genes (38): ABHD6, AKR1A1, ANXA2, ARG1, ATP5IF1, CCL14, CCNG1, CD74, CDA, CFB, CHCHD3, CP, CPN1, CTSS, EIF4A2, F10, HBE1, HBZ, HEXB, IFI27L2, INTS3, ITIH3, LY6D, MGST1, MKNK2, MR1, MX1, NCAN, RBP2, RPL10A, RPLP0, SLCO1C1, SREK1IP1, TDO2, TSPO, UBC, UPP2, ZNF706
Column: pcbi.1002126.s005.xlsx-Sheet1-Unnamed_9

Genes (274): ACAA1, ACAT1, ACP5, ACTN1, ADD3, ADH5, AFAP1L1, AHSG, AKR1A1, AKR1B10, AMY1C, AP3S1, AP3S2, APOA1, APOF, ARF5, ARG1, ARG2, ARRDC3, ASTL, ASXL1, ATP1A1, ATP5IF1, ATP5MC2, ATP5MG, ATP5PF, CALCOCO2, CCL14, CCL8, CCT4, CD58, CDC45, CELA2A, CEP350, CETN2, CETP, CFI, CIZ1, CLEC10A, CLTC, CMBL, COMMD1, COX4I1, COX6B1, COX7B, CP, CPA1, CPB1, CPN1, CTRB2, CTRL, CTSS, CTSV, CUL3, CXCL8, CYC1, CYP1A1, CYP24A1, CYP2J2, DAZAP2, DDX6, DERL2, DHRS4, DIABLO, DNAJC8, DNASE1, DPH5, DPM2, DPYD, DRG1, DYNC2LI1, EIF4EBP1, EIF4G2, EIF4G3, EMILIN1, ETFRF1, ETV6, F7, FAH, FAM13A, FBL, FBXO16, FGA, FGG, FKBP15, FLAD1, FOS, FTH1, FZR1, GGCX, GMNN, GP2, GPX4, GSTO1, GSTT1, GSTZ1, H2AZ1, H2BC3, HACD2, HADHB, HAMP, HAT1, HBZ, HERC5, HMGA2, HPRT1, HPX, HSD17B12, HSPA4, HSPA5, HSPA8, HSPBP1, HYOU1, ID1, ID2, IDH1, IGF1, IGSF5, IK, IL13RA1, IRF2, IRF8, ITGA5, ITIH3, KIAA0232, KL, KPNA5, KRAS, KYNU, LAMTOR5, LARP4B, LMAN1, LRG1, LRP2, LSM12, MAFB, MAGOH, MAPK11, MASP2, MBIP, MGST1, MGST3, MICU1, MIOX, MRPL22, MRPL52, MT-ND1, MT-ND2, MT-ND4, MTX2, MUC2, NAGK, NARS1, NCAPG, NIPBL, NIPSNAP3A, NIT2, NKTR, NPDC1, NPM3, NUP214, OAT, ODC1, OGFOD2, PCNA, PDAP1, PDCD4, PGRMC1, PHB2, PINX1, PKP3, PLA2G1B, PMM2, POLR1D, POLR1F, PPA2, PPARA, PPP1CA, PPP1R1C, PRG4, PRR15L, PRSS1, PRSS2, PSAT1, PSMA1, PSMB1, PSMB5, PSMB7, PSMD6, PTGR1, PTGR2, RAB11FIP1, RAB6A, RAB8B, RADIL, RAN, RAP1GAP2, RBPMS2, REEP5, RFC3, RFC5, RIN2, RNF5, RPL13, RPL24, RPS23, RPS27, RRAGA, RRAGC, S100A1, SARAF, SCRN3, SEC22B, SEC61A2, SELENOM, SEPHS2, SERPINB4, SLC1A4, SLC25A20, SLC25A3, SLC25A36, SLC2A2, SLC6A6, SLCO1C1, SMN2, SMURF1, SNRPA, SNX12, SOD1, SRSF2, SRSF3, ST13, STARD3NL, STX5, SUMO2, SVBP, SYNCRIP, TCN1, TCN2, TCP1, TEP1, TF, TFG, TIMM13, TIMM23, TIMM8A, TM4SF1, TRDN, TRIM35, TRIP13, TSG101, TSLIG1, TSPAN3, TSPO, TUBA4A, TXNL1, UBC, UBE2Q2, UBFD1, UBL5, UGT1A1, UPP2, UQCRH, USP9X, UXT, VDAC2, VPS45, VPS52, WASHC5, WDR91, XYLB, ZNF567, ZP2, ZP4
Column: pcbi.1002126.s005.xlsx-Sheet1-Unnamed_15

Genes (98): ADH5, ANXA2, APOF, ARG1, ATP5MC2, ATP5MG, ATP6V1A, B3GNT2, CALM3, CALR, CASP8, CCL14, CCNG1, CCT5, CCT7, CLTC, CPVL, CS, CTSS, DAPK2, DDX6, DENR, DERL2, DHRS4, DPM2, EIF4E3, FKBP2, FKBP3, FTCD, FTH1, GPX4, HADHB, HARS1, HBZ, HEXB, HPRT1, HSP90B1, HSPA4, HSPA5, HSPBP1, IDH2, LEAP2, LMAN1, LY6D, MDH2, MED10, MGST1, MGST3, MKNK2, MT-ND2, MTX2, NARS1, NIPSNAP3A, OSTC, PDAP1, PDIA4, PHB2, PPIF, PRMT1, PSMA1, PSMA6, PSMA7, PSMB1, PSMB5, PSMC5, PSMC6, PSMD3, PSMD6, PTGES3, RAN, RAP1GAP2, RBP2, RDH16, RPL10, RPL13, SEC11A, SEC22B, SELENOS, SEPHS2, SERINC1, SLC25A20, SLC25A3, SLC39A9, SNX12, SPCS3, ST13, SYNCRIP, TDO2, TMED10, TUBA1A, TUBA4A, TUBB4B, TXNDC9, TXNL1, UCHL5, UPP2, XTBD1, ZNF706
Column: pcbi.1002126.s005.xlsx-Sheet1-Unnamed_21

Paper: PMC3161900
